Paper: PMC11343602
Gene lists read by software from the paper's tables and supplementary files (Rummagene). Names were converted to human gene symbols, whatever the organism studied; row order is not kept.

Column: jciinsight-9-179233-s280.xlsx-FigS1-Unnamed_0
Genes (10): BTG1, EIF1, EIF4H, ETS1, JUNB, KLF6, MAF, PRDM1, SOX11, YY1
